Paper: PMC10983000
Gene lists read by software from the paper's tables and supplementary files (Rummagene). Names were converted to human gene symbols, whatever the organism studied; row order is not kept.

Column: jm4c00078_si_002.pdf-2-Unnamed_0
Genes (7): PI4K2A PI4KA PI4KB PIP5K1A PIP5K1C SPHK1 SPHK2

Column: jm4c00078_si_002.pdf-3-DiscoveRx_Gene_Symbol
Genes (21): ACVR1B AKT1 AKT2 ALK AURKA AURKB AXL BMPR2 BRAF BTK CDK2 CDK3 CDK7 CDK9 CHEK1 COQ8A CSF1R CSNK1D CSNK1G2 DCLK1 DYRK1B

Column: jm4c00078_si_002.pdf-3-Entrez_Gene_Symbol
Genes (23): ABL1 ACVR1B AKT1 AKT2 ALK AURKA AURKB AXL BMPR2 BRAF BTK CDK19 CDK2 CDK3 CDK7 CDK9 CHEK1 COQ8A CSF1R CSNK1D CSNK1G2 DCLK1 DYRK1B

Column: jm4c00078_si_002.pdf-4-EGFR
Genes (33): CDK16 CHUK EPHA2 ERBB2 ERBB4 FGFR2 FGFR3 FLT3 GSK3B IGF1R IKBKB INSR KIT MAP2K1 MAP2K2 MAP3K4 MAP3K9 MAPK10 MAPK3 MAPK8 MAPK9 MAPKAPK2 MARK3 MET MKNK1 MKNK2 PAK1 PAK2 PAK4 PDGFRA PDGFRB PTK2 STK11

Column: jm4c00078_si_002.pdf-4-EGFR_1
Genes (38): CDK16 CHUK EGFR EPHA2 ERBB2 ERBB4 FGFR2 FGFR3 FLT3 GSK3B IGF1R IKBKB INSR JAK2 JAK3 KIT MAP2K1 MAP2K2 MAP3K4 MAP3K9 MAPK10 MAPK11 MAPK14 MAPK3 MAPK8 MAPK9 MAPKAPK2 MARK3 MET MKNK1 MKNK2 PAK1 PAK2 PAK4 PDGFRA PDGFRB PTK2 STK11

Column: jm4c00078_si_002.pdf-5-PDPK1
Genes (25): KDR NTRK1 NUAK2 PIK3C2B PIK3CA PIK3CG PIM1 PIM2 PIM3 PLK1 PLK3 PLK4 PRKCE RAF1 RET RIOK2 ROCK2 SRC SRPK3 STK32C TEK TGFBR1 TSSK1B ULK2 ZAP70

Column: jm4c00078_si_002.pdf-5-PDPK1_1
Genes (28): KDR NTRK1 NUAK2 PIK3C2B PIK3CA PIK3CG PIM1 PIM2 PIM3 PLK1 PLK3 PLK4 PRKACA PRKCE RAF1 RET RIOK2 ROCK2 RPS6KA3 SRC SRPK3 STK32C TEK TGFBR1 TSSK1B TYK2 ULK2 ZAP70
